Source: Rummagene, which extracts columns of genes from supplementary tables. Genes are given as human symbols even where the study used another organism, and not in the table's order.

Genes (9): C4A C7 CD4 C3 C5 CD6 C6 CYRIB CD1A
Column: peerj-11-16564-s001.xls-Demographicdata-lesionlevel
Caption: Raw data.Demographic data, as well as the data for 5-min and 1-h HRV in measurements 1 and 2, which were used for test-retest reliability analysis  Click here for additional data file

Paper: PMC10734434
